Paper: PMC2956670
Source: Rummagene, which extracts columns of genes from supplementary tables. Genes are given as human symbols even where the study used another organism, and not in the table's order.

Column: mv-v16-1837.nxml--Genes
Caption: our screening, several common SNPs were also documented in some of the candidate genes (**Table 3**)  SNPs documented in cataract probands/affected relatives of Indian originCRYAACRYBB2CRYGCCRYGDGJA3GJA8PITX3HSF4
Genes (8): HSF4, PITX3, CRYAA, CRYGC, CRYGD, GJA3, GJA8, CRYBB2
